Paper: PMC9063138
Source: Rummagene, which extracts columns of genes from supplementary tables. Genes are given as human symbols even where the study used another organism, and not in the table's order.

Column: 12920_2022_1251_MOESM6_ESM.docx-0-Characteristics
Caption: In Fig. **6**  Additional file 6. Univariate and Multivariate analyses based on the expression of genes associated with STK10 directly
Genes (6): ADAM8 CEACAM3 ITGAM ITGB2 SH3BP5 STK10
